Paper: PMC3546661
Source: Rummagene, which extracts columns of genes from supplementary tables. Genes are given as human symbols even where the study used another organism, and not in the table's order.

Column: ijms-13-15784.nxml--Gene
Caption: for some of the cancer cells to gain the ability to metastasize (see in **Table 1**)  Genes associated with metastatic potential of colorectal cancerCD44S100A4MMP-9NM23KRASSRCVEGFTIAM1SMAD4RHOGDI2
Genes (9): CD44 KRAS MMP9 NME1 S100A4 SMAD4 SRC TIAM1 VEGFA
